Gene lists read by software from the paper's tables and supplementary files (Rummagene). Names were converted to human gene symbols, whatever the organism studied; row order is not kept.

Genes (24): DLST, NUCLEOLIN, H3C15, SERBP1, LXN, HSPE1, PRDX4, RPL35A, RAD23B, GLUL, BTF3, PCCA, RPL6, GDF15, PTP4A2, NUP214, RPSA, NACA, H1-5, YBX1, PFKM, ENO1, PC, MOGS
Column: 12890_2020_Article_1300.nxml--Gene_name
Caption: three replications were included for the analysis, by which quantitative results were obtained from 8**4**  List of down-regulated proteins in CSE-treated HBEsMOGSNUP214SERBP1PTP4A2IGHG1HSPE1NCLENO1GDF15NACAGLULBTF3PCCARPSAHIST1H1BYBX1RAD23BPRDX4RPL6DLSTLXNPCHIST2H3APFKMRPL35A

Paper: PMC7584069
